Source: Rummagene, which extracts columns of genes from supplementary tables. Genes are given as human symbols even where the study used another organism, and not in the table's order.

Genes (1568): A2ML1, AADACL3, AADACL4, AADAT, ABCA12, ABCA4, ABCA8, ABCA9, ABCC12, ABCC9, ABCG8, ABI3BP, ACCSL, ACE2, ACOT12, ACOX2, ACSBG2, ACSM2A, ACSM2B, ACSM4, ACSM5, ACTG2, ACTL8, ACTN2, ADAM11, ADAM12, ADAM32, ADAMTS12, ADAMTS18, ADAMTS20, ADAMTS8, ADAMTS9, ADAMTSL3, ADCY10, ADCY2, ADCY6, ADGB, ADGRD2, ADGRF1, ADGRF3, ADGRF4, ADGRF5, ADGRG2, ADGRG4, ADGRV1, ADIG, AFAP1L1, AGBL1, AGBL4, AGXT2, AHRR, AHSG, AICDA, AIF1, AIF1L, AIM2, AIPL1, AK7, AK8, AKR1C2, AKR1D1, ALB, ALDH1A3, ALDH1L1, ALDH1L2, ALDH3A1, ALDH7A1, ALK, ALLC, ALPG, ALPK3, AMHR2, ANGPTL2, ANGPTL7, ANHX, ANK2, ANKFN1, ANKRD18B, ANKRD29, ANKRD34C, ANKRD62, ANO1, ANO2, ANO4, ANTXR1, ANXA1, ANXA13, ANXA9, AOX1, APLN, APOB, APOL5, AQP2, AQP4, AQP6, AQP8, ARHGAP28, ARHGAP40, ARHGEF16, ARHGEF25, ARHGEF33, ARHGEF38, ARID3C, ARL5C, ARMC9, ARNT2, ARR3, ARSF, ARSL, ARTN, ASAP3, ASB11, ASB9, ASIC2, ASPDH, ASS1, ATG10, ATP10B, ATP12A, ATP13A5, ATP1A2, ATP2C2, ATP5ME, ATP5MJ, ATP5PF, ATP6V0A4, ATP6V1B1, AXDND1, B3GALT5, B3GNT6, B4GALNT2, BARX2, BATF2, BCAS1, BCL2A1, BCL6B, BCO1, BDKRB2, BEST3, BHMT, BHMT2, BMP7, BMPER, BMPR1B, BNC1, BPIFA2, BPIFA3, BPIFB1, BPIFB3, BPIFB4, BPIFB6, BPIFC, BRDT, BTBD16, BTN1A1, BTNL2, C10orf53, C10orf90, C12orf56, C16orf46, C18orf63, C19orf81, C1QTNF7, C1S, C1orf226, C1orf87, C1orf94, C20orf203, C22orf42, C2CD4A, C2CD4D, C2orf72, C7, C7orf57, C8A, C8B, C9orf152, C9orf43, CA10, CA12, CA7, CABP1, CACHD1, CACNA1B, CACNA1C, CACNA1S, CADM3, CADPS, CALB2, CALCR, CALHM1, CAMKV, CAP2, CAPN11, CAPN13, CAPN14, CAPN6, CAPN8, CARD16, CASR, CATSPERD, CATSPERT, CCDC158, CCDC197, CCDC200, CCDC27, CCDC3, CCDC33, CCDC38, CCDC40, CCDC60, CCDC63, CCDC68, CCDC81, CCN4, CCN6, CCNB3, CD163L1, CD1E, CD207, CD276, CD5L, CDC20B, CDC45, CDCA2, CDCP2, CDH13, CDH17, CDH6, CDHR2, CDKL2, CDNF, CDO1, CDON, CEACAM20, CECR2, CEL, CELA2B, CELA3B, CES3, CES5A, CFAP107, CFAP206, CFAP20DC, CFAP251, CFAP263, CFAP43, CFAP52, CFAP57, CFAP61, CFAP69, CFAP77, CFAP91, CFB, CFI, CFTR, CGNL1, CGREF1, CHDH, CHGA, CHGB, CHIA, CHL1, CHRDL2, CHRNA5, CHRNA7, CHRNB3, CHRNB4, CHST3, CIB2, CIB4, CIBAR2, CIDEA, CIMAP1A, CIMAP3, CIROZ, CLC, CLCA2, CLCNKA, CLDN10, CLDN14, CLDN18, CLDN19, CLDN4, CLEC4D, CLIC6, CLMP, CLSTN2, CLUL1, CMPK2, CNBD2, CNDP1, CNGA1, CNGA2, CNGA3, CNKSR3, CNTN2, CNTNAP4, CNTNAP5, COBL, COL11A2, COL14A1, COL15A1, COL16A1, COL1A1, COL1A2, COL21A1, COL22A1, COL24A1, COL25A1, COL28A1, COL2A1, COL4A1, COL4A5, COL4A6, COL5A1, COL6A3, COL6A5, COL8A1, COX16, COX7B, COX7C, CPA4, CPA5, CPA6, CPEB1, CPLX1, CPN1, CPS1, CPT1C, CPXM1, CPXM2, CPZ, CRB1, CRIPTO, CRNN, CRYBB2, CRYM, CSMD2, CSRNP3, CSRP2, CST9, CSTA, CTCFL, CTNNA3, CTSV, CXCL12, CYP11A1, CYP11B1, CYP11B2, CYP19A1, CYP1A1, CYP26B1, CYP27B1, CYP27C1, CYP2A6, CYP2E1, CYP39A1, CYP3A4, CYP3A43, CYP46A1, CYP4A11, CYP4A22, CYP4B1, CYP4F11, CYP4F2, CYP4X1, CYS1, DAB2IP, DAO, DAZL, DBI, DCC, DCDC1, DCDC2, DCDC2C, DCLK1, DCLK3, DCST2, DCT, DCX, DDAH1, DDR2, DDX25, DDX4, DENND2B, DEPDC4, DEUP1, DHRS2, DIPK2B, DLGAP2, DLL4, DLX5, DMBT1, DMC1, DMRT1, DNAH10, DNAH12, DNAH14, DNAH2, DNAH3, DNAH5, DNAH6, DNAH8, DNAH9, DNAI1, DNAI7, DNAJB13, DNAJB8, DNAJC22, DNAJC5G, DNASE1L3, DNER, DNMT3B, DOC2B, DOCK1, DQX1, DRC11, DRC11L, DRC3, DRD1, DSCAML1, DSG2, DSG3, DUOX2, DUSP9, DYNC1I1, DYNLT5, DYTN, DZIP1, E2F7, EBF2, ECM2, ECRG4, ECT2L, EDA2R, EDNRB, EFCAB6, EFCAB8, EFEMP1, EFR3B, EGFL6, EGFLAM, EGFR, EHF, EIF4E1B, ELMOD1, EMCN, EML1, EMP2, ENO4, ENPP1, ENPP6, ENPP7, EPB41L4B, EPCIP, EPHA10, EPHX4, EPPIN, EPSTI1, ERBB3, ERBB4, ERC2, EREG, ERH, ERICH6B, ERN2, ERRFI1, ESM1, ESRP1, ESRRB, ESYT3, ETNPPL, ETV3L, ETV4, ETV5, EVX1, EXD1, EXOC3L4, EXTL1, EYA1, EYA2, EYA4, F10, F11, FABP6, FAM124A, FAM135B, FAM149A, FAM163A, FAM186A, FAM186B, FAM221B, FAM43B, FAM78B, FAM9B, FAT2, FBLIM1, FBLN1, FBP2, FBXL2, FBXO27, FBXO47, FBXW10, FBXW12, FCAMR, FCGR1A, FCN2, FCRL4, FER1L5, FER1L6, FERMT1, FERMT2, FGD5, FGF1, FGF17, FGF9, FHAD1, FLG2, FLRT2, FNDC8, FOXE1, FOXF1, FOXN4, FOXP2, FRAS1, FREM1, FRG2C, FRMD5, FRMD7, FRMPD1, FRMPD2, FRMPD4, FSD2, FST, FSTL4, FXYD3, FZD4, GAB4, GABBR2, GABRA3, GABRB2, GABRB3, GABRE, GABRP, GABRQ, GABRR1, GAL, GALNT15, GALNT16, GALNT8, GALNTL5, GAPDHS, GARIN1B, GARIN4, GARNL3, GAS2L2, GCKR, GCM2, GCNT3, GDA, GDPD2, GDPD4, GGTLC1, GHRHR, GINS4, GJA5, GJB3, GJB4, GJB5, GJC1, GJD2, GLDN, GLIS1, GLP2R, GLRA1, GLT8D2, GNG4, GOLGA6A, GP2, GPC3, GPD1, GPNMB, GPR12, GPR156, GPR158, GPR161, GPR173, GPR176, GPR179, GPR26, GPR50, GPR83, GPRC5A, GPRC5C, GPRIN2, GRAMD2A, GRB7, GREB1, GREB1L, GRHL2, GRHL3, GRIA1, GRID2, GRIK3, GRIN2A, GRM4, GRM5, GRM6, GRM7, GRM8, GSDMC, GSG1, GSG1L, GTF2H5, GUCY2C, GUCY2F, GXYLT2, GYG2, GYS2, H1-7, HABP2, HAP1, HAPLN4, HECW1, HEPHL1, HERC5, HFM1, HHLA1, HHLA2, HIF3A, HMCN1, HMGA2, HMGB2, HMGCS2, HNF1B, HNF4A, HOGA1, HORMAD2, HOXB9, HOXC6, HPCA, HPDL, HPSE2, HPX, HRC, HRG, HRH1, HROB, HS6ST2, HSD17B2, HSPA12A, HSPE1, HTR1D, HTR2C, HTR4, HTR5A, HUNK, HYDIN, IFI44, IFI44L, IFI6, IFIT1, IFIT3, IFITM3, IGDCC3, IGF2BP1, IGFBP5, IGFN1, IGLL1, IGLON5, IGSF1, IGSF21, IGSF9, IL13, IL17D, IL17RC, IL17RD, IL17RE, IL22RA1, IL23R, IL36R, ILDR2, INA, INHA, INHBA, INMT, INSRR, INSYN2A, IQCH, IQGAP3, IQUB, IRAK1BP1, ISG15, ISLR, ISX, ITGA11, ITGA8, ITGA9, ITIH3, ITIH5, ITIH6, ITPRID1, IYD, IZUMO1, JCAD, KANK4, KASH5, KBTBD12, KCNB1, KCNE4, KCNG4, KCNH5, KCNJ6, KCNJ9, KCNK1, KCNK10, KCNK16, KCNK17, KCNK3, KCNS2, KCNS3, KCNU1, KCTD19, KDR, KIAA1210, KIAA1217, KIAA1549L, KIAA1755, KIF17, KIF18B, KIF4A, KIF6, KIRREL1, KLB, KLF17, KLHL10, KLHL13, KLHL31, KLHL38, KLK10, KLK2, KLK6, KNCN, KNG1, KPNA7, KRT12, KRT13, KRT14, KRT15, KRT16, KRT24, KRT25, KRT27, KRT28, KRT3, KRT31, KRT33A, KRT33B, KRT34, KRT36, KRT37, KRT38, KRT4, KRT40, KRT5, KRT6A, KRT6B, KRT6C, KRT7, KRT74, KRT76, KRT78, KRT81, KRT82, KRT84, KRTAP5-9, KSR2, LACTBL1, LAD1, LAMA1, LAMA3, LAMA4, LAMB4, LAMC2, LAMC3, LAMP3, LARP6, LBP, LCA5L, LCTL, LDB2, LDB3, LDHC, LGI2, LGI3, LGR5, LHCGR, LHFPL6, LHX6, LHX9, LIFR, LIMCH1, LIN28B, LINGO1, LINGO2, LINGO4, LIPG, LMO1, LNP1, LONRF2, LPIN3, LPO, LRGUK, LRIG3, LRIT1, LRP2, LRP2BP, LRP4, LRRC15, LRRC2, LRRC36, LRRC49, LRRC55, LRRC74A, LRRN3, LRTM2, LSM3, LTK, LURAP1, LVRN, LY6E, LY6K, LYPD6, LYPD6B, MAB21L4, MAGEA11, MAGEC1, MAOB, MAP1B, MAP3K19, MAP6, MAPK12, MAPT, MARVELD3, MASP1, MASP2, MAT1A, MATCAP2, MATN2, MATN3, MATN4, MB, MC2R, MECOM, MEGF10, MEGF11, MEP1A, MET, MFAP2, MID1, MINDY4, MIPOL1, MLIP, MLPH, MLXIPL, MMD2, MMP2, MMP28, MOBP, MOCOS, MOG, MOGAT2, MOV10L1, MPP2, MPP3, MPP4, MPPED1, MPPED2, MRAP, MRO, MROH2B, MROH8, MROH9, MS4A10, MS4A15, MS4A4A, MS4A8, MST1R, MT3, MTUS2, MUC13, MUC16, MUC17, MUC19, MUC22, MX1, MYBPC1, MYCBPAP, MYH1, MYH13, MYH15, MYH2, MYH4, MYH6, MYH7, MYH8, MYL6, MYLK2, MYLK4, MYMK, MYO18B, MYO1A, MYO1H, MYO3A, MYOM3, MYOZ3, MYPN, MYRFL, MYRIP, MYT1, MYT1L, NALCN, NAV2, NCKAP5, NCMAP, NCS1, NDST3, NDUFA1, NDUFB3, NDUFS4, NDUFS5, NECTIN4, NEFM, NEK2, NEK5, NES, NEUROD2, NFASC, NID2, NKAIN1, NKAIN2, NKAIN4, NLRP11, NLRP13, NLRP14, NLRP4, NLRP5, NLRP7, NLRP8, NLRP9, NMUR2, NOS1, NOS1AP, NOS2, NOSTRIN, NOVA1, NOVA2, NOX5, NPAP1, NPAS2, NPHP1, NPHS1, NPNT, NPPA, NPR1, NPR3, NPTX1, NPY1R, NR1I2, NR2E3, NR4A3, NR5A1, NR5A2, NRAP, NRCAM, NRG4, NRK, NRSN1, NSG2, NTF3, NTM, NTRK2, NTRK3, NTSR2, NUP210L, NUTM1, NWD1, NXN, OAS1, OAS2, OAS3, OCLN, ODAD2, OGN, OIT3, OLFML2A, OLFML3, ONECUT2, OPALIN, OPCML, OPN5, OTOA, OTOP1, OTOP2, OTUB2, OTUD7A, OVOL2, P3H2, P4HA3, PADI1, PADI3, PADI6, PAEP, PAK5, PALD1, PALM2AKAP2, PAPPA, PAQR5, PASD1, PAX4, PAX7, PBK, PCDH19, PCDHA2, PCDHB16, PCDHB4, PCDHGA8, PCK1, PCOLCE2, PCSK1, PCSK2, PDE10A, PDE11A, PDE1C, PDE6A, PDE6C, PDE8B, PDGFRA, PDILT, PDLIM3, PDPN, PDYN, PDZRN4, PEBP4, PEG3, PEX5L, PFKFB1, PGC, PGCKA1, PGLYRP4, PHF21B, PHGDH, PHKA1, PHLDB1, PHYHIP, PIERCE1, PIEZO2, PIMREG, PIR, PIRT, PITPNM3, PIWIL1, PIWIL2, PIWIL3, PKD1L2, PKDREJ, PKHD1, PKNOX2, PLA1A, PLA2G2A, PLA2G2C, PLA2G2D, PLA2G2F, PLA2G3, PLA2G4D, PLA2G4E, PLA2G5, PLA2R1, PLCB4, PLCE1, PLD5, PLEKHA4, PLEKHA6, PLEKHG4B, PLEKHH2, PLEKHS1, PLG, PLIN1, PLP1, PLPP2, PLPP4, PLS3, PNLDC1, PNMA5, PNMA8A, PNPLA3, POPDC1, POU2F3, POU3F1, POU3F2, POU6F2, PPBP, PPEF1, PPEF2, PPIL6, PPM1E, PPM1J, PPP1R1A, PPP4R4, PRAC2, PRAME, PRAMEF1, PRAMEF12, PRB2, PRDM12, PRDM16, PRDM7, PRELP, PRIMA1, PRKAA2, PRKAG3, PRMT8, PRND, PRODH2, PROM1, PROZ, PRR18, PRRG3, PRRX1, PRSS54, PRSS55, PRTG, PSG2, PSG5, PSG8, PSMA4, PSORS1C1, PTCHD1, PTPN21, PTPN3, PTPRB, PTPRD, PTPRT, PTPRU, PYGO1, R3HDML, RAB3B, RAD21L1, RAET1E, RAI14, RANBP17, RANBP3L, RAPGEF4, RASD2, RASL10B, RASL12, RASSF8, RBFOX1, RBFOX2, RBFOX3, RBP4, RBPJL, RD3, REEP1, REG4, RELN, REM1, REN, RFLNA, RFX4, RFX8, RGPD3, RGS11, RGS22, RGSL1, RHAG, RHBDF1, RHBDL2, RHBDL3, RHBG, RHO, RHPN2, RIMKLA, RIMS4, RLBP1, RNASE2, RNASE3, RNF128, RNF17, RNF212, RNF212B, ROBO4, ROPN1, ROPN1B, ROS1, RPL23, RPL26, RPL34, RPS24, RPTN, RSAD2, RSPO1, RTBDN, RTL1, RTL9, RUMY1, RXFP1, RXFP2, RXRG, RYR3, S100A12, S100A2, S100A7A, S100A8, SACK1C, SAG, SAGE1, SALL4, SAXO2, SCAND3, SCEL, SCG5, SCHIP1, SCN10A, SCN11A, SCN1A, SCN2A, SCN3B, SCNN1G, SCTR, SCUBE1, SEC14L6, SEC16B, SEL1L2, SELE, SEMA6D, SERPINA10, SERPINA11, SERPINA12, SERPINA3, SERPINA5, SERPINB13, SERPINE3, SERPING1, SERTAD4, SFTPA2, SGCA, SGCG, SGK2, SH2D4A, SH2D5, SH3D19, SHANK2, SHC4, SHCBP1L, SHE, SHISA6, SHISA9, SHISAL1, SHROOM2, SIM2, SLC12A3, SLC12A5, SLC13A2, SLC13A3, SLC13A5, SLC14A2, SLC15A1, SLC16A2, SLC16A9, SLC17A3, SLC17A4, SLC17A8, SLC19A3, SLC1A1, SLC22A10, SLC22A3, SLC22A7, SLC22A8, SLC24A5, SLC25A18, SLC25A41, SLC26A3, SLC26A4, SLC26A5, SLC26A9, SLC28A1, SLC28A2, SLC28A3, SLC2A2, SLC2A7, SLC30A10, SLC30A8, SLC35F1, SLC35F4, SLC36A3, SLC38A8, SLC39A12, SLC44A3, SLC45A2, SLC47A1, SLC47A2, SLC4A10, SLC4A9, SLC5A1, SLC5A12, SLC5A4, SLC5A9, SLC6A1, SLC6A13, SLC6A17, SLC6A2, SLC6A20, SLC6A5, SLC7A14, SLC7A2, SLC7A3, SLC9A2, SLC9A4, SLC9C2, SLCO1A2, SLFNL1, SLITRK2, SMAD6, SMC1B, SMOC1, SMOC2, SMYD1, SNAP25, SNRPD1, SNTG2, SNX31, SOHLH1, SORBS2, SORCS1, SOX1, SOX9, SPAG17, SPARCL1, SPATA3, SPATA31E1, SPATA31G1, SPATA31H1, SPDEF, SPHKAP, SPINK5, SPIRE2, SPMAP2, SPO11, SPPL2C, SRL, SRP14, SRPX, SRPX2, SSC4D, SSUH2, ST18, ST6GALNAC5, ST8SIA2, ST8SIA5, STAB2, STAC2, STAR, STARD13, STEAP2, STK31, STK32A, STK32B, STMN4, STOX2, STRA6, SULT1C2, SULT4A1, SUN5, SUSD5, SV2B, SVEP1, SVOP, SVOPL, SYCE1, SYN3, SYNDIG1, SYNDIG1L, SYT12, SYT13, SYT14, SYT6, SYT9, SYTL5, TACR1, TAF7L, TANC1, TAT, TBATA, TBC1D21, TBC1D26, TBX1, TBX20, TBX4, TBX5, TCF23, TCHH, TCP11, TDRD1, TDRD12, TDRD6, TEAD1, TECTB, TEKT1, TEKT3, TEKT5, TERB1, TEX11, TEX14, TEX15, TEX35, TF, TFAP2A, TGM4, TGM5, TGM6, TGM7, THAP10, THSD4, THSD7A, THSD7B, THY1, TICRR, TIE1, TIMP3, TINAGL1, TINCR, TJP1, TLCD5, TLL2, TLN2, TM6SF2, TMA7, TMC1, TMC2, TMC3, TMC7, TMEM125, TMEM130, TMEM132B, TMEM151B, TMEM171, TMEM213, TMEM233, TMEM247, TMEM266, TMEM98, TMPRSS11A, TMPRSS2, TMPRSS4, TNC, TNN, TNNI1, TNR, TOMM7, TOPAZ1, TOX3, TPD52L1, TPH1, TPH2, TPO, TRIM15, TRIM29, TRIM31, TRIM42, TRIM55, TRIM63, TRIM67, TRIP13, TRMT9B, TRO, TRPC5, TRPC7, TRPM1, TRPM8, TRPV3, TRPV5, TRPV6, TSBP1, TSKU, TSLP, TSPAN1, TSPAN11, TSPAN12, TTC23, TTLL6, TTLL9, TUBA3E, TUBA4B, TULP1, TXN, TXNRD3, TYRO3, UCHL1, UGT3A1, UGT3A2, UMOD, UNC13A, UNC13C, UNC45B, UNC5D, UNC79, UNC80, UNC93A, UPK1B, UQCRB, USP43, USP51, UTS2B, VASH2, VAT1L, VIPR2, VN1R1, VSIG10L, VSTM2A, VSTM4, VSX1, VTCN1, VWA3A, VWA5B1, WDR31, WDR64, WDR72, WDR87, WDR88, WDR93, WFDC3, WIPF3, WNK3, WNK4, WNT8B, WSCD1, WSCD2, WT1, XAF1, XIRP1, XKR5, YBX2, YOD1, ZAN, ZBBX, ZDHHC15, ZDHHC22, ZFPM2, ZMAT4, ZNF233, ZNF334, ZNF454, ZNF488, ZNF492, ZNF560, ZNF578, ZNF667, ZNF677, ZNF704, ZNF705G, ZP1, ZP2, ZPLD1, ZSCAN31, ZSCAN5C, ZYG11A
Column: 1471-2105-16-S13-S10-S5.xlsx-Gene_trim_no_remDup_50-SEMA3F

Genes (1549): A2ML1, AADACL3, AADACL4, AADAT, ABCA12, ABCA4, ABCA8, ABCA9, ABCC12, ABCC9, ABCG8, ABI3BP, ACCSL, ACE2, ACOT12, ACOX2, ACR, ACSBG2, ACSM2A, ACSM4, ACSM5, ACTG2, ACTL8, ACTN2, ADAM11, ADAM12, ADAM2, ADAM32, ADAMTS12, ADAMTS18, ADAMTS20, ADAMTS8, ADAMTS9, ADAMTSL3, ADCY10, ADCY2, ADCY6, ADGB, ADGRD2, ADGRF1, ADGRF3, ADGRF4, ADGRF5, ADGRG2, ADGRG4, ADGRV1, AFAP1L1, AFP, AGBL1, AGBL4, AGXT2, AHRR, AHSG, AICDA, AIF1, AIF1L, AIM2, AIPL1, AK7, AK8, AKR1C2, AKR1D1, ALB, ALDH1A3, ALDH1L1, ALDH1L2, ALDH3A1, ALDH7A1, ALK, ALLC, ALPG, ALPK3, AMER2, AMHR2, ANGPT2, ANGPTL2, ANGPTL7, ANHX, ANK2, ANKFN1, ANKRD18B, ANKRD29, ANKRD34C, ANKRD62, ANO1, ANO2, ANO4, ANTXR1, ANXA1, ANXA13, ANXA9, AOX1, APLN, APOB, APOL5, AQP2, AQP4, AQP6, AQP8, ARHGAP28, ARHGAP36, ARHGAP40, ARHGEF16, ARHGEF25, ARHGEF33, ARID3C, ARL5C, ARMC9, ARNT2, ARR3, ARSF, ARSL, ARTN, ASAP3, ASB9, ASIC2, ASPDH, ASPN, ASS1, ATG10, ATP10B, ATP12A, ATP13A5, ATP1A2, ATP2C2, ATP5ME, ATP5MJ, ATP5PF, ATP6V0A4, ATP6V1B1, AXDND1, B3GALT5, B3GNT6, B4GALNT2, BARX2, BATF2, BCAS1, BCL2A1, BCL6B, BCO1, BDKRB2, BEST3, BHMT, BMPER, BMPR1B, BNC1, BPIFA2, BPIFA3, BPIFB1, BPIFB3, BPIFB4, BPIFB6, BPIFC, BRDT, BTBD16, BTN1A1, BTNL2, BTNL9, C10orf53, C10orf90, C16orf46, C18orf63, C19orf81, C1QTNF7, C1S, C1orf226, C1orf87, C1orf94, C22orf42, C2CD4A, C2CD4D, C2orf72, C7, C7orf57, C8A, C8B, C8orf74, C9orf152, C9orf43, CA10, CA12, CA5A, CA7, CABP1, CABYR, CACHD1, CACNA1B, CACNA1C, CACNA1S, CADM3, CADPS, CALB2, CALCR, CALHM1, CAMKV, CAP2, CAPN11, CAPN13, CAPN14, CAPN6, CAPN8, CARD16, CASR, CATSPERD, CATSPERT, CCDC150, CCDC158, CCDC197, CCDC200, CCDC27, CCDC3, CCDC33, CCDC40, CCDC60, CCDC63, CCDC81, CCN4, CCN6, CCNB3, CD163L1, CD1E, CD207, CD276, CD5L, CDC20B, CDC45, CDCA2, CDCP2, CDH13, CDH17, CDH6, CDHR2, CDKL2, CDNF, CDO1, CDON, CEACAM20, CECR2, CEL, CELA2B, CES3, CES5A, CFAP107, CFAP20DC, CFAP251, CFAP263, CFAP43, CFAP52, CFAP57, CFAP61, CFAP69, CFAP77, CFAP91, CFB, CFI, CFTR, CGNL1, CGREF1, CHDH, CHGA, CHGB, CHIA, CHL1, CHRDL2, CHRNA5, CHRNA7, CHRNB3, CHRNB4, CHST3, CIB2, CIB4, CIBAR2, CIDEA, CILP, CIMAP1A, CIMAP3, CIROZ, CITED1, CLC, CLCA2, CLCNKA, CLDN10, CLDN14, CLDN18, CLDN19, CLDN4, CLEC4D, CLIC6, CLMP, CLSTN2, CLUL1, CMPK2, CNBD2, CNDP1, CNGA1, CNGA2, CNGA3, CNKSR3, CNTN2, CNTNAP4, CNTNAP5, COL11A2, COL14A1, COL15A1, COL16A1, COL1A1, COL1A2, COL21A1, COL22A1, COL24A1, COL25A1, COL28A1, COL2A1, COL4A1, COL4A5, COL4A6, COL5A1, COL5A3, COL6A3, COL6A5, COL8A1, COX16, COX7B, COX7C, CPA4, CPA5, CPA6, CPEB1, CPLX1, CPN1, CPS1, CPT1C, CPXM2, CRB1, CRIPTO, CRNN, CRYBB2, CRYM, CSMD2, CSRNP3, CSRP2, CST9, CSTA, CTCFL, CTNNA3, CTSV, CXCL12, CYP11A1, CYP11B1, CYP11B2, CYP17A1, CYP19A1, CYP1A1, CYP26B1, CYP27B1, CYP27C1, CYP2A6, CYP2E1, CYP39A1, CYP3A4, CYP46A1, CYP4A11, CYP4A22, CYP4B1, CYP4F11, CYP4F2, CYP4X1, CYS1, DAB2IP, DAO, DAZL, DBI, DCC, DCDC1, DCDC2, DCDC2C, DCLK1, DCLK3, DCST2, DCT, DCX, DDAH1, DDR2, DDX25, DDX4, DENND2B, DEPDC4, DEUP1, DGKB, DHRS2, DIPK2B, DLG2, DLGAP2, DLL4, DLX5, DMBT1, DMC1, DMRT1, DNAH10, DNAH12, DNAH14, DNAH2, DNAH3, DNAH5, DNAH6, DNAH8, DNAH9, DNAI1, DNAI7, DNAJB13, DNAJB8, DNAJC22, DNAJC5G, DNASE1L3, DNER, DNMT3B, DOC2B, DOCK1, DQX1, DRC11, DRC11L, DRC3, DRD1, DSC3, DSCAML1, DSG2, DSG3, DUOX2, DUSP9, DYNC1I1, DYNLT5, DYTN, DZIP1, E2F7, EBF2, ECM2, ECRG4, ECT2L, EDA2R, EDNRB, EFCAB6, EFCAB8, EFEMP1, EFHB, EFR3B, EGFL6, EGFLAM, EGFR, EHF, EIF4E1B, ELMOD1, EMCN, EML1, EMP2, ENO4, ENPP1, ENPP6, ENPP7, EPB41L4B, EPCIP, EPHA10, EPHX4, EPSTI1, ERBB3, ERBB4, ERC2, ERH, ERICH6B, ERN2, ERRFI1, ESM1, ESRP1, ESRRB, ESYT3, ETNPPL, ETV3L, ETV4, ETV5, EVX1, EXD1, EXOC3L4, EXTL1, EYA1, EYA2, EYA4, F10, F11, FAM124A, FAM135B, FAM149A, FAM163A, FAM186A, FAM186B, FAM221B, FAM43B, FAM78B, FAM9B, FANCD2OS, FAT2, FAT3, FBLIM1, FBP2, FBXL2, FBXO27, FBXO47, FBXW10, FBXW12, FCAMR, FCGR1A, FCN2, FCRL4, FER1L5, FER1L6, FERMT1, FERMT2, FGD5, FGF1, FGF17, FGF9, FHAD1, FLG2, FLRT2, FNDC8, FOXE1, FOXF1, FOXN4, FOXP2, FRAS1, FREM1, FRG2C, FRMD5, FRMD7, FRMPD1, FRMPD2, FRMPD4, FSD2, FST, FSTL4, FXYD3, FZD4, GAB4, GABBR2, GABRA3, GABRB2, GABRB3, GABRE, GABRP, GABRQ, GABRR1, GAL, GALNT15, GALNT16, GALNT8, GALNTL5, GALP, GAPDHS, GARIN1B, GARIN4, GARNL3, GAS2L2, GCKR, GCM2, GCNT3, GDA, GDPD2, GDPD4, GGTLC1, GHRHR, GINS4, GJA5, GJB3, GJB4, GJC1, GJD2, GLDN, GLIS1, GLP2R, GLRA1, GLRA2, GLT8D2, GNG4, GOLGA6A, GP2, GPC3, GPD1, GPNMB, GPR12, GPR139, GPR156, GPR158, GPR173, GPR176, GPR179, GPR26, GPR50, GPR83, GPRC5A, GPRC5C, GPRIN2, GRAMD2A, GRB7, GREB1, GREB1L, GRHL2, GRHL3, GRIA1, GRID2, GRIK3, GRIN2A, GRM4, GRM5, GRM6, GRM7, GRM8, GSG1, GSG1L, GTF2H5, GUCY2C, GUCY2F, GXYLT2, GYG2, GYS2, H1-7, HABP2, HECW1, HEPHL1, HERC5, HFM1, HHLA1, HHLA2, HIF3A, HMCN1, HMGA2, HMGB2, HMGCS2, HNF1B, HNF4A, HOGA1, HORMAD2, HOXB9, HOXC6, HOXC9, HPCA, HPDL, HPSE2, HPX, HRC, HRH1, HROB, HS6ST2, HSD17B2, HSPA12A, HSPE1, HTR1D, HTR2C, HTR4, HTR5A, HUNK, HYDIN, IFI44, IFI44L, IFI6, IFIT1, IFIT3, IFITM3, IGDCC3, IGF2BP1, IGFBP5, IGFN1, IGLL1, IGLON5, IGSF1, IGSF21, IGSF9, IL13, IL17D, IL17RC, IL17RD, IL17RE, IL22RA1, IL23R, IL36R, ILDR2, INA, INHA, INHBA, INMT, INSRR, INSYN2A, IQCH, IQGAP3, IQUB, IRAK1BP1, ISG15, ISX, ITGA11, ITGA8, ITIH3, ITIH5, ITIH6, ITPRID1, IYD, IZUMO1, JCAD, JPH4, KANK4, KASH5, KBTBD12, KCNB1, KCNG4, KCNH5, KCNJ6, KCNJ9, KCNK1, KCNK10, KCNK16, KCNK17, KCNK3, KCNS2, KCNU1, KCTD19, KDR, KIAA1210, KIAA1217, KIAA1549L, KIAA1755, KIF17, KIF18B, KIF4A, KIF4B, KIF6, KIR2DL4, KIRREL1, KLB, KLF17, KLHL10, KLHL13, KLHL31, KLHL38, KLK10, KLK11, KLK2, KLK6, KNCN, KNG1, KPNA7, KRT12, KRT13, KRT14, KRT15, KRT16, KRT24, KRT25, KRT27, KRT3, KRT31, KRT33A, KRT33B, KRT34, KRT36, KRT37, KRT38, KRT4, KRT40, KRT5, KRT6A, KRT6B, KRT6C, KRT7, KRT74, KRT76, KRT78, KRT81, KRT82, KRT84, KRTAP5-9, KSR2, LACTBL1, LAD1, LAMA1, LAMA3, LAMA4, LAMB4, LAMC2, LAMC3, LAMP3, LARP6, LBP, LCTL, LDB2, LDB3, LGI2, LGI3, LGR5, LHCGR, LHFPL6, LHX6, LHX9, LIFR, LIMCH1, LIN28B, LINGO1, LINGO2, LINGO4, LIPG, LMO1, LNP1, LONRF2, LPIN3, LPO, LRGUK, LRIG3, LRIT1, LRP2, LRP2BP, LRP4, LRRC15, LRRC2, LRRC36, LRRC49, LRRC55, LRRC74A, LRRN3, LRTM2, LSM3, LTK, LURAP1, LVRN, LY6E, LY6K, LYPD6B, MAB21L4, MAGEA11, MAGEC1, MAOB, MAP1B, MAP3K19, MAP6, MAPK12, MAPT, MARVELD3, MASP1, MASP2, MAT1A, MATCAP2, MATN2, MATN3, MATN4, MB, MC2R, MDGA2, MECOM, MEGF10, MEP1A, MET, MFAP2, MID1, MINDY4, MIP, MLANA, MLIP, MLPH, MLXIPL, MMD2, MMP2, MMP28, MOBP, MOCOS, MOG, MOGAT2, MPP2, MPP3, MPP4, MPPED1, MPPED2, MRAP, MRO, MROH2B, MROH8, MROH9, MS4A10, MS4A15, MS4A4A, MS4A8, MST1R, MT3, MTUS2, MUC13, MUC16, MUC17, MUC19, MUC22, MUCL3, MX1, MYBPC1, MYCBPAP, MYH1, MYH13, MYH15, MYH2, MYH4, MYH6, MYH7, MYH8, MYL6, MYLK2, MYLK4, MYMK, MYO18B, MYO1A, MYO1H, MYO3A, MYO5C, MYPN, MYRFL, MYRIP, MYT1, MYT1L, NALCN, NAV2, NCKAP5, NCS1, NDST3, NDUFA1, NDUFB3, NDUFS4, NDUFS5, NECTIN4, NEFM, NEK10, NEK2, NEK5, NES, NEUROD2, NFASC, NID2, NKAIN1, NKAIN2, NKAIN4, NKPD1, NLRP11, NLRP13, NLRP14, NLRP4, NLRP5, NLRP7, NLRP8, NLRP9, NMUR2, NOS1, NOS1AP, NOS2, NOSTRIN, NOVA1, NOVA2, NOX5, NPAS2, NPHP1, NPHS1, NPNT, NPPA, NPR1, NPR3, NPTX1, NPY1R, NR1I2, NR2E3, NR5A1, NR5A2, NRAP, NRCAM, NRG4, NRK, NRSN1, NSG2, NTF3, NTM, NTRK2, NTRK3, NTSR2, NUP210L, NUTM1, NWD1, NXN, OAS1, OAS2, OAS3, OCLN, ODAD2, OGN, OIT3, OLFML2A, OLFML3, ONECUT2, OPALIN, OPCML, OPN5, OTOA, OTOP1, OTUB2, OTUD7A, OVOL2, P3H2, P4HA3, PADI1, PADI3, PADI6, PAEP, PAK5, PALD1, PALM2AKAP2, PAQR5, PASD1, PAX4, PAX7, PCARE, PCDH19, PCDHA2, PCDHB16, PCDHB4, PCDHGA8, PCK1, PCOLCE2, PCSK1, PDE10A, PDE11A, PDE1C, PDE6A, PDE6C, PDE8B, PDGFRA, PDILT, PDLIM3, PDPN, PDYN, PDZRN4, PEBP4, PEG3, PEX5L, PFKFB1, PGC, PGCKA1, PGLYRP4, PHF21B, PHGDH, PHKA1, PHLDB1, PHOX2B, PHYHIP, PIERCE1, PIEZO2, PIK3C2G, PIMREG, PIR, PIRT, PITPNM3, PIWIL1, PIWIL2, PIWIL3, PKD1L2, PKDREJ, PKHD1, PKNOX2, PLA1A, PLA2G2A, PLA2G2C, PLA2G2D, PLA2G2F, PLA2G3, PLA2G4D, PLA2G4E, PLA2G5, PLA2R1, PLCB4, PLCE1, PLD5, PLEKHA4, PLEKHA6, PLEKHG4B, PLEKHH2, PLEKHS1, PLG, PLIN1, PLP1, PLPP2, PLPP4, PLS3, PNMA5, PNMA8A, PNPLA3, POPDC1, POU2AF2, POU2F3, POU3F1, POU3F2, POU6F2, PPBP, PPEF1, PPEF2, PPP1R1A, PPP4R4, PRAC2, PRAME, PRAMEF1, PRAMEF12, PRB2, PRDM12, PRDM16, PRDM7, PRELP, PRIMA1, PRKAA2, PRKAG3, PRMT8, PRND, PRODH2, PROM1, PROZ, PRR18, PRRG3, PRSS3, PRSS54, PRSS55, PRTG, PSG5, PSG8, PSMA4, PSORS1C1, PTCHD1, PTPN21, PTPN3, PTPRB, PTPRD, PTPRT, PTPRU, PYGO1, R3HDML, RAB3B, RAD21L1, RAI14, RANBP17, RAPGEF4, RASD2, RASL10B, RASL12, RASSF8, RBBP8NL, RBFOX1, RBFOX2, RBFOX3, RBP4, RBPJL, RD3, REEP1, RELN, REM1, REN, RFLNA, RFPL3, RFX4, RFX8, RGPD3, RGR, RGS11, RGS16, RGS22, RGSL1, RHAG, RHBDF1, RHBDL2, RHBDL3, RHBG, RHO, RHPN2, RIMKLA, RIMS1, RLBP1, RNASE2, RNASE3, RNF128, RNF17, RNF212, RNF212B, ROPN1B, ROR2, RORB, ROS1, RPL23, RPL26, RPL34, RPS24, RPTN, RSAD2, RSPO1, RTBDN, RTL1, RTL9, RUMY1, RXFP1, RXFP2, RXRG, RYR3, S100A12, S100A2, S100A7A, S100A8, SAG, SAGE1, SALL4, SAXO2, SCAND3, SCEL, SCG5, SCHIP1, SCN10A, SCN11A, SCN2A, SCN3B, SCNN1G, SCTR, SCUBE1, SEC14L6, SEC16B, SEL1L2, SELE, SEMA6D, SERPINA10, SERPINA11, SERPINA12, SERPINA3, SERPINA4, SERPINA5, SERPINB13, SERPING1, SERTAD4, SFTPA2, SGCA, SGCG, SGK2, SH2D4A, SH2D5, SH3D19, SH3GL2, SH3TC2, SHANK2, SHC4, SHCBP1L, SHISA6, SHISA9, SHROOM2, SIM2, SIX4, SLC10A1, SLC12A3, SLC12A5, SLC13A2, SLC13A3, SLC13A5, SLC14A2, SLC15A1, SLC16A2, SLC17A3, SLC17A4, SLC19A3, SLC1A1, SLC22A10, SLC22A2, SLC22A3, SLC22A7, SLC22A8, SLC24A5, SLC25A41, SLC26A3, SLC26A4, SLC26A5, SLC26A9, SLC28A2, SLC28A3, SLC2A2, SLC2A7, SLC30A10, SLC30A8, SLC35F1, SLC35F4, SLC36A3, SLC38A8, SLC39A12, SLC44A3, SLC47A1, SLC47A2, SLC4A10, SLC4A9, SLC5A1, SLC5A11, SLC5A12, SLC5A4, SLC5A9, SLC6A1, SLC6A13, SLC6A17, SLC6A2, SLC6A20, SLC6A5, SLC7A14, SLC7A2, SLC7A3, SLC9A2, SLC9A4, SLC9C2, SLCO1A2, SLFNL1, SLITRK2, SMAD6, SMC1B, SMOC1, SMOC2, SMYD1, SNAP25, SNRPD1, SNTG2, SNX31, SOHLH1, SORBS2, SORCS1, SOX1, SOX9, SPAG17, SPARCL1, SPATA3, SPATA31E1, SPATA31G1, SPDEF, SPHKAP, SPINK5, SPIRE2, SPMAP2, SPO11, SPPL2C, SRL, SRP14, SRPX, SRPX2, SSC4D, ST18, ST6GALNAC5, ST8SIA2, ST8SIA5, STAB2, STAC2, STAR, STARD13, STEAP2, STK31, STK32A, STMN4, STOX2, STRA6, STRC, STYK1, SULT1C2, SULT4A1, SUN5, SUSD5, SV2B, SVEP1, SVOP, SVOPL, SYCE1, SYN3, SYNDIG1, SYNDIG1L, SYT12, SYT13, SYT14, SYT6, SYT9, SYTL5, TACR1, TAF7L, TANC1, TAT, TBC1D21, TBC1D26, TBX1, TBX20, TBX4, TBX5, TCF23, TCHH, TCHHL1, TCP11, TDRD1, TDRD12, TEAD1, TECTB, TEKT1, TEKT3, TEKT5, TERB1, TEX11, TEX14, TEX15, TEX35, TF, TFAP2A, TGM4, TGM5, TGM6, TGM7, THAP10, THSD4, THSD7A, THSD7B, THY1, TICRR, TIE1, TIMP3, TINAGL1, TINCR, TJP1, TLCD5, TLL2, TLN2, TM6SF2, TMA7, TMC1, TMC2, TMC3, TMC7, TMEM125, TMEM130, TMEM132B, TMEM151B, TMEM171, TMEM213, TMEM247, TMEM266, TMEM98, TMPRSS11A, TMPRSS2, TMPRSS4, TNC, TNN, TNNI1, TNR, TOMM7, TOPAZ1, TOX3, TPD52L1, TPH1, TPH2, TPO, TRIM15, TRIM29, TRIM31, TRIM42, TRIM63, TRIM67, TRIP13, TRMT9B, TRO, TRPC5, TRPC7, TRPM1, TRPM8, TRPV3, TRPV5, TRPV6, TSBP1, TSKU, TSLP, TSPAN1, TSPAN11, TSPAN12, TTC23, TTLL6, TTLL9, TUBA3E, TUBA4B, TULP1, TXN, TXNRD3, TYRO3, UCHL1, UGT3A1, UGT3A2, UMOD, UNC13C, UNC45B, UNC5D, UNC79, UNC80, UNC93A, UPK1B, UQCRB, USP43, USP51, VASH2, VAT1L, VIPR2, VN1R1, VSIG10L, VSTM2A, VSTM4, VTCN1, VWA3A, VWA5B1, WDR31, WDR64, WDR72, WDR87, WDR88, WDR93, WFDC3, WFDC5, WIPF3, WNK3, WNK4, WNT8B, WSCD1, WSCD2, WT1, WWC1, XAF1, XIRP1, XKR5, YBX2, YOD1, ZAN, ZBTB7C, ZDHHC15, ZFPM2, ZMAT4, ZNF233, ZNF334, ZNF454, ZNF488, ZNF560, ZNF578, ZNF667, ZNF677, ZNF704, ZNF705G, ZP1, ZP2, ZPLD1, ZSCAN31, ZSCAN5C, ZYG11A
Column: 1471-2105-16-S13-S10-S5.xlsx-Gene_trim_no_remDup_25-SEMA3F

Paper: PMC4597324 (part 2 of 10)
